Paper: PMC8011162
Gene lists read by software from the paper's tables and supplementary files (Rummagene). Names were converted to human gene symbols, whatever the organism studied; row order is not kept.

Column: 12885_2021_8066_MOESM2_ESM.xls-Sheet4-ID
Caption: of T cells CD8 (P = 0.011), T cells CD4 memory resting (P = 0.01**2**)  Additional file 2
Genes (93): ADORA2A, B2M, BTLA, BTNL2, CD160, CD244, CD27, CD274, CD276, CD28, CD40, CD40LG, CD48, CD70, CD80, CD86, CD96, CSF1R, CTLA4, CXCL12, CXCR4, ENTPD1, HAVCR2, HHLA2, HLA-A, HLA-B, HLA-C, HLA-DMA, HLA-DMB, HLA-DOA, HLA-DOB, HLA-DPA1, HLA-DPB1, HLA-DQA1, HLA-DQA2, HLA-DQB1, HLA-DRA, HLA-DRB1, HLA-E, HLA-F, HLA-G, ICOS, ICOSLG, IDO1, IL10, IL10RB, IL2RA, IL6, IL6R, KDR, KIR2DL1, KIR2DL2, KIR2DL3, KLRC1, KLRK1, LAG3, LGALS9, LTA, MICA, MICB, NECTIN2, NT5E, PDCD1, PDCD1LG2, PVR, RAET1E, STING1, TAP1, TAP2, TAPBP, TGFB1, TGFBR1, TIGIT, TMIGD2, TNFRSF13B, TNFRSF13C, TNFRSF14, TNFRSF17, TNFRSF18, TNFRSF25, TNFRSF4, TNFRSF8, TNFRSF9, TNFSF13, TNFSF13B, TNFSF14, TNFSF15, TNFSF18, TNFSF4, TNFSF9, ULBP1, VSIR, VTCN1
